Gene lists read by software from the paper's tables and supplementary files (Rummagene). Names were converted to human gene symbols, whatever the organism studied; row order is not kept.

Genes (8): DAB2IP, DAPK3, FOXO3, ISM1, SMG1, SMYD4, TRARG1, TYMS
Column: 10020_2022_Article_516.nxml--Targeted_gene_products
Caption: numbers represent the number of the respective reports referred to in Tables 2 to **17**  Major genes targeted by miR-1307-3p in various types of cancerActing as oncogenes or tumor promotersTYMSActing as tumor suppressorsISM1TRARG1DAB2IPSMG1SMYD4DAB2IP, ISM1DAPK3FOXO3

Paper: PMC9351108
